Paper: PMC8985831
Gene lists read by software from the paper's tables and supplementary files (Rummagene). Names were converted to human gene symbols, whatever the organism studied; row order is not kept.

Column: fphys-13-794370.nxml--Bitter_taste_receptorTAS2R
Caption: cell surface, with levels comparable to that seen for the sweet taste receptor (T1R3; **Table 3**)  Protein expression levels of bitter taste receptors in human pulmonary endothelial cellsT2R38T2R14T2R10VE-cadherin (positive control)T1R3
Genes (9): TAS2R1, TAS2R10, TAS2R14, TAS2R16, TAS2R3, TAS2R38, TAS2R4, TAS2R40, TAS2R43
